Paper: PMC11219930
Source: Rummagene, which extracts columns of genes from supplementary tables. Genes are given as human symbols even where the study used another organism, and not in the table's order.

Column: 41467_2024_49769_MOESM4_ESM.xlsx-Sheet1-Supplementary_Data_1_Positively_selected_genes_at_the_ancestral_branch_of_Sirenia
Genes (32): CENPB DSG2 PPP4R3B SLC5A4 VTN ZFHX3 DUOXA2 MAG STAB1 CPA1 PTPRJ CD34 DGLUCY ATP1B4 CCDC39 NCBP2 MPO DUOX2 ERI1 METTL2A ATP6V0A2 ENPP6 PER1 BACC1 MMP27 ANPEP SPTB IDO1 EBP SETDB2 ANK1 MOG

Column: 41467_2024_49769_MOESM6_ESM.xlsx-Sheet1-Supplementary_Data_3_Rapidly_evolving_genes_at_the_ancestral_branch_of_Sirenia
Genes (134): CMTM7 TFAP4 MYH1 KIF21A DSP DSC1 PCDHGA2 SPNS1 MYO6 SLC13A1 TSPAN33 TNNC2 ENPEP SLC4A1 ABCF3 NFATC4 DOCK11 BACC1 SLC4A9 TRANK1 RTN1 ANXA2 KEL SLC31A1 COL9A2 KCNE2 CARMIL3 VPS13C TSPAN9 TAOK3 GLG1 MYO5C CFTR ABCC2 PER2 COL1A2 NLRX1 FAM219B MMP19 COL5A2 HK3 TLR7 TGM1 SHISA4 DAP CORO6 RARA ABCB1 SCN5A BCL2A1 MAG NFIL3 BLTP1 ZFHX2 ACACA CCRL2 PYGM KCNJ10 SLC6A3 DHX36 RYR3 LIPA CAPN5 PKP3 PGK2 ITGA8 NT5C2 SEMA4A ZYX HSPA8 CLCN1 CD34 LYPD8 YIPF4 SLC5A4 PODXL DOCK2 JPH4 SLC5A1 GPR82 ATP11C SYPL1 LPL KCNH1 ADGRE5 NBEA SLC22A7 APH1A ANKRD6 EPB42 SERPINE2 ACSS3 PXYLP1 ELN MYH2 C1QTNF2 CPA4 ANK1 FAT4 ABRA PTGIR DSG2 ITGA1 TRPM6 XPNPEP2 SH3RF1 CAP2 SCD UNC13C CLTCL1 POLB ALB NECTIN4 PTPRJ GRIN2A TUBB2B TGFBR3 MON2 SLC26A2 SPTB ACADM DSE CPS1 KPRP ABCB11 SRR RNASE10 MYOF PCOLCE2 PPP4R3B MYBPC1 RAG1 TNS3 PAQR9

Column: 41467_2024_49769_MOESM8_ESM.xlsx-Sheet1-Supplementary_Data_5_Sirenian-specific_amino_acid_substitutions_in_thyroid_hormone_pathway_and_circadian_clock_genes
Genes (24): KCNQ1 NALCN LPO TIMELESS SLC5A5 DBP PER3 SLC5A8 CRY1 PER2 KCNE2 SLC5A6 DUOX2 DUOXA2 SLC5A4 TSHR CLOCK SIK3 SIK2 CFTR PER1 NFIL3 CRY2 TPO

Column: 41467_2024_49769_MOESM11_ESM.xlsx-Sheet1-Supplementary_Data_8_Genes_with_inactivating_mutations_in_sirenians
Genes (14): PON1 TAS2R10 TCHHL1 KCNK18 ALOX15 AWAT2 NOX5 ABCG8 TCHH KLK8 CYP4V2 CES3 LYG2 LYG1
